Gene lists read by software from the paper's tables and supplementary files (Rummagene). Names were converted to human gene symbols, whatever the organism studied; row order is not kept.

Genes (19): MTIF3, GNPDA2, PRKD1, LINGO2, ETV5, TFAP2B, FTO, SLC39A8, GPRC5B, ZNF608, NRXN3, RPL27A, LRP1B, SEC16B, MTCH2, MAP2K5, NEGR1, FANCL, FAIM2
Column: nihms670135.nxml--Nearest_Gene
Caption: along with their respective risk alleles and effect sizes (weights) can be found in **Table 1**  List of single nucleotide polymorphisms (SNPs)NRXN3GNPDA2LRRN6CPRKD1GPRC5BSLC39A8FTOFLJ35779MAP2K5QPCTL-GIPRNEGR1LRP1BMTCH2MTIF3ZNF608RPL27ASEC16BFAIM2FANCLETV5TFAP2B

Paper: PMC4564316
